Gene lists read by software from the paper's tables and supplementary files (Rummagene). Names were converted to human gene symbols, whatever the organism studied; row order is not kept.

Genes (5): ATF4 CLPP DDIT3 GAPDH HSPE1
Column: 41419_2024_6912_MOESM2_ESM.pdf-1-HSPD1

Paper: PMC11289107
